Paper: PMC7295987
Gene lists read by software from the paper's tables and supplementary files (Rummagene). Names were converted to human gene symbols, whatever the organism studied; row order is not kept.

Column: fimmu-11-01156.nxml--Unnamed_0
Caption: Data were analyzed with the GeneGlobe Data Analysis Center (Qiagen). Primer sequences, listed in **Table 1**  Primer sequences of genes analyzed by quantitative real-time PCRSDC1PAX5BCL6XBP1IRF4PRDM1β-ACTIN
Genes (6): BCL6, IRF4, PAX5, PRDM1, SDC1, XBP1
